Paper: PMC9845287 (part 3 of 3)
Source: Rummagene, which extracts columns of genes from supplementary tables. Genes are given as human symbols even where the study used another organism, and not in the table's order.

Column: Table1.XLSX-S23_DMR_DMF_CpG-Unnamed_8
Caption: Click here for additional data file
Genes (10): WBP1L, CLU, CLASP2, CHLSN, DOK3, SLC11A2, RAB34, PARVG, PARVB, TAGLN3
